Paper: PMC5352346
Source: Rummagene, which extracts columns of genes from supplementary tables. Genes are given as human symbols even where the study used another organism, and not in the table's order.

Column: oncotarget-08-7598-s002.docx-0-ILMN_GENE
Caption: up-regulated and 34 down-regulated; q < 0.05 and |LogFC| ≥ 0.5; Figure 3B and **Supplementary Table S1**
Genes (64): ADAMTS6, ADGRG1, BRD2, CAPRIN2, CCDC86, CDKN1A, CHCHD7, CTSC, CXCL8, DCXR, DMBT1, EPB41L5, FAM24B, FGFR3, FJX1, FST, GPR68, H1-0, H1-2, H2AC18, H2AC19, H2AC20, H2AC6, H2BC11, H2BC12, H2BC21, H2BC5, H4C8, HAS2, HES6, IL1B, IL24, IRF7, JADE2, LRRC58, MT1E, MT1G, MT1X, NDP, NDRG1, NRG1, NXF1, OTUB2, PDE1C, RCAN1, RGS7, RHPN2, SERPINI1, SERTAD1, SHISA2, SIPA1L2, SOCS2, SOX21, SPDEF, TAF12, TIMP3, TMEM154, TMEM71, TNFRSF19, TRIP6, TUBB3, TUFT1, TXNIP, VASN

Column: oncotarget-08-7598-s003.docx-0-Symbol
Caption: etc., BRD2 (in line with Western blot and qRT-PCR results), and CDKN1A (p21Cip/CDKN1A protein; **Supplementary Table S3**)
Genes (28): BRD2, CDKN1A, CHCHD7, DCXR, EPB41L5, FGFR3, H1-0, H1-2, H2AC18, H2AC19, H2AC20, H2AC6, H2BC11, H2BC12, H2BC21, H2BC5, H4C8, HES6, IRF7, MT1X, NDRG1, NXF1, SERPINI1, SERTAD1, SIPA1L2, TUBB3, TUFT1, VASN
